Source: Rummagene, which extracts columns of genes from supplementary tables. Genes are given as human symbols even where the study used another organism, and not in the table's order.

Genes (13): ABTB3, FIGNL2, C1QL4, RFX4, KCNH3, TROAP, PRPH, SPMIP11, KRT80, ADCY6, LIMA1, DNAJC22, FAM186B
Column: animals-15-00447.nxml-Table_3-SSC

Genes (6): TROAP, PRPH, C1QL4, LIMA1, RFX4, ADCY6
Column: animals-15-00447.nxml-Table_4-Genes

Paper: PMC11815982
